Source: Rummagene, which extracts columns of genes from supplementary tables. Genes are given as human symbols even where the study used another organism, and not in the table's order.

Genes (10): SOD1 SOD2 RPL13A CAT XDH CYBB HPRT1 NOX4 SOD3 SMPD2
Column: 395_2024_1055_MOESM1_ESM.docx-0-Gene

Paper: PMC11461570
